Gene lists read by software from the paper's tables and supplementary files (Rummagene). Names were converted to human gene symbols, whatever the organism studied; row order is not kept.

Genes (16): ARF1, CANX, CLTC, DDX21, HNRNPA1, HNRNPA3, PCNA, RPN1, RPN2, SLC25A17, SSB, STT3A, STT3B, TOMM20, TOMM70, VDAC1
Column: JCB_201910210_DataS1.xlsx-Fig_1c-Gene
Caption: Table S1. Data from one representative experiment are shown. Additional data are shown in **Data S1**  contains all information about the data used to generate Fig. 1, c and e; Fig. 5, a and b; Fig. 6, a and b; and Fig. 7 c. It also includes additional datasets for these panels  Click here for additional data file

Genes (16): ACTN4, ARF1, CANX, CLTC, DDX21, HNRNPA1, HNRNPA3, LMNB1, PCNA, POM121, RPN1, STT3A, STT3B, TOMM20, TOMM70, VIM
Column: JCB_201910210_DataS1.xlsx-Figs_1e_5a_5b_6a_6b_7c-Gene

Genes (19): ACTN4, ARF1, CANX, CLTC, DDX21, HNRNPA1, HNRNPA3, LMNB1, PCNA, RPN1, RPN2, SLC25A17, SSB, STT3A, STT3B, TOMM20, TOMM70, VDAC1, VIM
Column: JCB_201910210_TableS1.xlsx-Sheet1-Table_S1_Genes_tagged_in_this_study
Caption: localization or diffuse cytoplasmic green fluorescence are shown. For information on selected genes, see **Table S1**  contains the gene names and brief info about all genes tagged in this study  Click here for additional data file

Genes (20): ACTN4, ARF1, CANX, CLTC, DDX21, HNRNPA1, HNRNPA3, LMNB1, PCNA, POM121, RPN1, RPN2, SLC25A17, SSB, STT3A, STT3B, TOMM20, TOMM70, VDAC1, VIM
Column: JCB_201910210_TableS4.xlsx-Used_in_Figures-Gene
Caption: from www.addgene.org. All used oligos for cloning, Anchor-Seq, and gene tagging are listed in **Table S4**  lists all oligos used in this study  Click here for additional data file

Paper: PMC7265327
